Paper: PMC5011161
Gene lists read by software from the paper's tables and supplementary files (Rummagene). Names were converted to human gene symbols, whatever the organism studied; row order is not kept.

Column: mmc2.xlsx-Table_I-Unnamed_2
Caption: Supplementary material
Genes (1303): COPA, RTN4, YARS1, IFRD2, PGAM5, PRPF19, RPL26, SPCS3, ERP29, TMSB4X, MYBBP1A, PSMD1, SEC22B, G3BP2, ABCF1, SRSF7, PTMA, GSTM3, YARS2, UGDH, SUCLG2, PSMC2, RBM39, PVR, BSG, HAT1, OTUB1, VCL, TOMM70, ASPH, STOML2, ARPC4, UBQLN2, APEH, SEC63, SUMF1, MCM3, ANP32B, HNRNPK, TPD52L2, NOLC1, SF3B4, EIF4G2, POLR2H, ACAT1, NTMT1, UGP2, RPS20, YWHAQ, MTCH2, VAPA, TOMM40, RPL22L1, PTRH2, CSE1L, PPP1CB, CLNS1A, EIF3B, KARS1, PSMA2, ANP32E, SEC24C, YES1, CYCS, RAB5C, MLEC, ARPC2, EIF3D, CSRP1, ALDOC, ACTN4, AK2, EBNA1BP2, RALA, ABCB7, TFG, SLC30A1, RNPEP, NDUFS1, RHOT1, CUTA, RPS4X, MDH1, SYNE1, GPI, MCM7, NQO2, HADHB, LDHA, RCN1, FAU, SLIRP, USO1, JPT1, RPL6, RPL5, HDLBP, VTA1, ARF6, PRPSAP2, ACAD9, AKR1A1, MSN, TYMS, PPA2, TPM3, KRT8, EIF3K, LRRC59, PDCD5, CHCHD4, GRWD1, B4GALT1, NDUFV1, ATP6V0D1, ITGA1, CENPF, RPL21, FLOT2, CDC37, BZW1, CCT5, PRKCI, RPL13, SLC25A5, PDIA4, MAT2B, SWAP70, EFHD2, GMDS, EMC1, CAPNS1, NMT1, AARS1, NCAPD2, LANCL1, ANXA5, XRCC6, DDX39A, DEK, MRPL40, MRPL1, RPSA, DNAJB1, DNAJA3, MGST1, STAT3, EDF1, COPS8, AIFM1, DAP3, ELAVL1, TALDO1, DERA, GTF2I, ABCE1, TXNDC5, PSME1, ZRANB2, BST2, CORO1C, HSD17B4, IDH3A, SORD, TRA2B, LASP1, CNP, HNRNPA0, PPM1G, SNAP23, ZYX, HNRNPA2B1, SGTA, NSDHL, PGM2, PDCD4, PRKAG1, WDR44, P3H1, EIF2A, DCTN3, CALD1, ECHS1, NDUFB11, VIM, SFXN1, HARS1, TXN, ABCG2, BTF3, MGST3, ATP5PB, UBA1, HSPA1B, NNMT, CD59, TARDBP, PRKCSH, FEN1, ATIC, TAGLN2, RPS25, DLAT, UBA6, PNPT1, ARF4, WDR12, ATP1B1, SAMM50, ATP5MG, CMBL, PTGR1, DNM1L, GNA13, CTSD, SUB1, MYH9, TMPO, PDCD6, SERPINB6, PTBP1, PCNA, PDLIM1, WDR77, SLC39A7, PABPN1, RHOB, MIA3, PYCR1, MDC1, ETFA, LRPPRC, RHOG, PSIP1, USP15, TRMT1L, PPP2R1A, GNG12, PA2G4, C4BPA, DSG2, SOD2, RPL28, ENO1, RAPGEF2, PRDX5, PHB2, ETF1, P4HB, CPT1A, LTA4H, SLC43A3, RPL10A, GALNT2, STMN2, DNAJC5, ALDH9A1, MTREX, RPS15, CLUH, RPL24, PGK1, DHX9, ZC3HAV1, CAV1, DIAPH1, RANBP3, RCN2, GANAB, PEBP1, MTDH, DNAJC8, CAST, GRSF1, IARS2, PSMD3, OSTF1, PODXL, IARS1, XPO5, RUVBL1, KHDRBS1, FXR1, HPD, STOM, FKBP2, IFI16, RPS9, SLC2A1, BROX, GMPS, EFTUD2, ADRM1, TRIP13, PCNP, SMS, PLS3, ALDH16A1, TBL2, DKC1, CARHSP1, PCBP1, NAP1L1, ALDH18A1, RDX, HSPH1, P4HA1, PSMB7, GOT2, BCAP31, CCT4, GLMN, CRYZ, CCT8, SSBP1, DDX6, GLO1, PIR, PLIN3, GNAI3, COMMD9, AGL, MTAP, SLC1A4, BASP1, TTI1, YWHAE, HNRNPAB, PAPSS2, RPN2, EPRS1, SNRNP200, EEF2, SLC25A11, MYO1B, NDUFAF2, MTX2, SUGT1, CD276, YBX1, DDX21, CPNE3, IQGAP1, SRRT, NDUFA10, STMN1, MCAM, TUBA1C, UBE2M, SEC31A, IPO9, CHCHD3, RPL10, ICAM1, ITGAV, CD81, PCBP2, SLC27A2, PSMC1, GEMIN4, SLC1A3, FYN, MRPL41, MOGS, IDH1, RBBP7, GLRX3, DNAJA2, SRPRA, MCM5, DDX1, RPL38, DHCR7, DCUN1D1, NXN, FARSB, APMAP, SSR1, PIGU, TM9SF3, ARAP1, NDUFS2, NT5DC1, ETFB, THOP1, ILF2, ASS1, GDI2, AP3B1, PDE12, ME2, PTPRF, PSMC3, DCTN1, NT5C, PRMT5, HSPA4L, CCAR2, S100A11, TLN1, RRBP1, TRIM28, PPP1R14B, SNW1, SARNP, TUBB, FSCN1, HSDL2, RRP12, AKR1B1, ECI1, PSMD13, APEX1, SQOR, KYNU, FLOT1, TFRC, HSPB1, SQSTM1, EIF3H, SCAMP3, FKBP4, PSMA3, SRRM2, KIF5B, UBE2L3, NOP56, MAP4, RPS5, PAFAH1B1, MTHFD1, FTO, HMGB2, DDX39B, EWSR1, CKB, ATL3, ERO1A, LGALS1, OXCT1, ACSL3, COMT, TXNL1, ACTR10, EMC2, HNRNPR, UBA2, DYNC1H1, AHCY, M6PR, NUCB2, SLK, PDAP1, CPNE1, PGRMC1, MYL6, NONO, MARCKS, DDAH1, RPS27, SLTM, TMOD3, ATP6V0A1, MRPL22, TBCA, COPS4, UQCRC2, EIF3I, SERPINH1, PRSS21, ELOB, PTGFRN, HNRNPUL1, TCOF1, VCP, CXADR, FASN, UQCRC1, STEAP4, HNRNPA3, DRG1, HNRNPM, CTH, COPB1, RPS18, RPN1, RACK1, HSP90B1, NUBP2, FOLR1, NUDT5, DARS1, LIMA1, GFPT1, CTTN, EIF4A1, IMMT, GTF3C4, PSMB1, RNH1, RPL37A, EGFR, EEF1D, CLTA, PPOX, RPL3, PRDX6, EIF3J, G3BP1, SHMT1, COPS3, PICALM, ERMP1, RPS13, EIF3G, GSK3B, PRKAR2A, PSMG1, PPP2R5D, IPO11, SUPT16H, TSN, NSUN2, HNRNPL, SLC7A5, THOC2, ATP2B1, U2AF2, PDHB, LYAR, CBX3, MAT2A, EIF4G1, AFDN, EBP, EIF6, PSMA4, HMOX2, IMPDH2, CCT3, ACTR3, PSMB3, PYM1, CLIC1, SRRM1, PSMD11, GGCT, RPL7, SLC38A1, REXO2, COX4I1, ERGIC1, EIF2S1, SLC25A24, NDUFB10, STX4, HMGN3, CMPK1, DHX15, SAFB, RBM8A, UBR4, EIF3E, SRPRB, NOP58, DPH5, ROBO1, CD9, LUC7L2, DHPS, COMTD1, PAIP1, HP1BP3, PDIA3, SEC13, FARS2, KHSRP, SLC1A5, CBS, ASPDH, TNPO3, OSTC, SFPQ, PFDN2, MRPS27, GPX8, YWHAB, DDX20, TUBA4A, VDAC1, TMED7, DPM1, MCM4, RRAS2, XPNPEP1, DDB1, TRIM25, ACTG1, GOT1, GEMIN5, LETM1, TRAP1, SFXN3, SLCO4A1, TPBG, NARS1, PMM2, PRPF8, XPOT, ATP1B3, LAMB1, SLC25A1, RAN, CCDC51, HUWE1, LUC7L3, PON2, DPP3, BANF1, HPRT1, CCT6A, PLAA, LIG1, COPG1, ALDOA, ARHGEF2, RAD23B, PKM, BCS1L, ACTR1A, LSM2, CKAP5, ERP44, PLOD3, DYNC1I2, ISOC2, MCCC2, EIF4B, MRPS31, SF3B1, VAMP7, SLC52A2, SLC3A2, GNS, PURA, GSTO1, GDA, TSFM, PRDX1, PAGE1, ATG3, CCT2, RAB2A, XRCC5, TTLL12, RALB, SLC16A1, NIPSNAP1, HMGA1, PACSIN3, XPO1, PTGES3, PRDX2, ECH1, MRPL44, RPS24, LRRFIP1, FASTKD4, PFKM, SMC4, H1-5, DDX5, HADH, PARP1, CARS1, NIBAN2, PALM, NPM3, CACYBP, RPL27A, RP2, MCMBP, EEF1A2, PCK2, RPL30, ZNF622, ANXA1, NDUFS8, CALU, ACADM, VAT1, RANBP1, SDHB, GCLM, RPS3, TIMM50, KTN1, CNPY2, MIPEP, COPB2, EIF3F, PMPCB, FAM107B, RPL14, PLOD1, NCAPH, HIBCH, RPS14, NOC2L, ELAC2, GYS1, UBE2K, HSP90AA1, PDHA1, NUTF2, RPS8, TPD52, ELP1, RPS16, PFDN4, NDUFV2, PRDX4, HYOU1, APRT, EIF3M, RPL17, GLUD1, CUL2, ASNS, UCHL5, IPO5, CNBP, RPL7A, PQBP1, PFAS, NAPRT, PRPS1, PLA2G4A, PSMA1, G6PD, PHPT1, PHB1, DMD, PPP1CA, COTL1, PSMA5, PSMD9, OLA1, UGGT1, MTARC1, STUB1, GPRC5A, SEC61A1, HNRNPD, CLPB, FAS, PGP, AHNAK, USP7, EIF5, RAB7A, MARCKSL1, RPL8, TYMP, H1-4, EIF5B, CDK1, ECI2, NDUFAB1, HDGF, SDCBP, FLNA, VARS1, PC, RPL27, CSTB, LMAN1, ALPI, EIF4H, NCSTN, NSFL1C, SERPINB5, USP39, AIMP1, SRP72, CYC1, TPI1, PIGT, COMMD1, MESD, HSPD1, ATP5F1C, NDUFS6, RPL18, FUBP1, AHSA1, CRK, MAPRE1, BLVRA, TMED10, HSPA5, GNB4, NIT2, RTCB, TCP1, CANX, SHMT2, TXNRD1, VPS29, PSMA6, AIMP2, MRPL49, SRP14, GET3, SF3A1, DDX17, SSB, HEXB, CDC42, NOP2, FKBP10, CFL2, RECQL, PSMC5, CAP1, RPL35A, SEC23B, RPS23, DHRS7, LMAN2, AFG3L2, SLC4A7, PPIH, RPL23A, MT-CO2, ACOT13, RAB21, TXLNA, LARS1, HCFC1, CFL1, ATP6V1A, MDH2, SLC25A4, SNRNP70, TPT1, FERMT2, NUCLEOLIN, BCCIP, PCID2, CALR, CYB5R3, LONP1, PFKL, GART, RPL23, FBL, DPYSL2, GNPNAT1, SSR4, RUVBL2, IGF2BP1, F11R, MPST, RPL18A, PSME2, ACP1, NSF, CPPED1, NIBAN1, PSMB4, FTH1, DYNC1LI1, ADSL, H4C1, CAPZB, RCC1, DNAJC9, SLC25A3, PAICS, PPA1, SRP9, CD55, MYOF, TPM4, TUFM, RRM1, ITGB6, GNAI1, TSPO, ITGA2, SAE1, SUCLG1, EIF3A, PSPC1, GOLT1B, TRMT1, RPL35, ITPA, TIMM44, WARS1, XPO7, PPIA, GSR, SLC25A13, FKBP8, PNP, CCDC47, PGAM1, LAMP2, NCBP1, RPLP2, LSM5, GPD2, CS, ITGB1, CAD, PTGES2, IGF2BP3, NDUFA8, AP3D1, NT5C2, RAB9A, SRSF11, PSMC6, DNAJC11, TUBB8, MRPL28, TSLIG3A, CAPG, TUBB4B, PRMT1, RPL11, ELP2, MYDGF, UCHL3, CTSB, CYB5B, H3C1, TMEM43, ARPC3, KIF11, SLC25A10, H3C15, HSPA4, CISD1, MRPS25, SKP1, ATP2B4, RHOC, GTPBP4, MVP, RCC2, PFKP, HNRNPU, ATP5F1A, DENR, RPL12, ALYREF, CBX5, ACAT2, GNAO1, SLC16A3, ECPAS, PSMD5, HPDL, RNPS1, COG3, NASP, KPNB1, CLPTM1L, ERH, HNRNPH3, TKT, PRPSAP1, PRCP, RPS19, CBR1, CAPZA1, RPL15, DLST, SYNCRIP, PSME3, SOAT1, COLGALT1, PRRC2C, MOV10, RPS21, PGD, RSL1D1, FDPS, LAMP1, ESYT1, ATP5PO, JUP, CAT, SLC25A15, CTNNA1, DDOST, NDUFS3, L1CAM, NHERF1, RPL32, TPP2, ARCN1, UQCRB, UBA3, COA6, MANF, YWHAZ, DNAJA1, GNAI2, EIF2S2, DCTN2, RPL31, FUS, CORO1B, LYPLA1, SLC38A2, MYO1C, CD44, ARHGDIA, S100A4, SNRPD1, TMX1, VPS35, DNAJB11, HMGN1, TARS1, PHGDH, SLC29A1, PSAT1, YWHAH, RPS11, NANS, EZR, STRAP, TUBA1B, METAP2, RPL29, HSP90AB1, SDHA, RAB8A, ATP5F1B, RARS1, GNAS, PYGB, TECR, SF3B2, EIF2AK2, NPM1, FH, MYH10, RAB14, PSMB5, SFN, NDUFB9, POR, NAXE, GCSH, SRSF3, CARMIL1, CUL4B, EML4, SPTAN1, RPL34, HM13, GATD3, PSMD14, ACTBL2, CTSZ, LRRC47, NDUFA9, CKAP4, STIP1, STXBP3, PPIF, SND1, ACLY, DCPS, DUT, MBOAT7, CUL4A, GNB2, PSMD6, VDAC2, CHORDC1, CPSF6, RPL22, GAPVD1, S100P, SKIC8, NAP1L4, PARK7, EEF1E1, SLC39A10, NUDC, CTPS1, CKMT1A, AP1G1, ACAA2, HNRNPH1, PCYOX1, DLD, CTSC, DNAJB4, SF3B3, UBE2I, IKBIP, MRPS18B, TUBB6, EXOSC8, OAS3, GAPDH, RPL36, PEPD, ADH5, FARSA, ZMPSTE24, RPS7, DNASE2, DBNL, PSMC4, C1QBP, ILF3, GSS, ENAH, ACADVL, FKBP3, HSPE1, ACTB, PSMD8, GCN1, RHOA, EIF4A3, YWHAG, HSPA8, SCP2, RPS29, MCM6, S100A6, RBM28, SERBP1, NME1, MME, RPS2, RPL4, PDHX, XXYLT1, HACD3, YBX3, ESD, LDHB, DNM2, CAPN2, RSU1, ACO2, TOMM22, NAMPT, WDR1, RFK, NUP155, PSMD4, ABCD3, PLXNB2, CPS1, DYNC1LI2, ANP32A, NACA, GNB1, PUS7, RPL9, PSMD7, USP14, HSPA9, TAF15, FLNB, HLA-A, SSRP1, PSMD12, PDCD6IP, PPP1R12A, ATP2A2, PABPC4, ACSL4, S100A13, RPS6, AP1B1, PSMB6, PTP4A1, LMNA, BUB3, CDV3, MPZL1, AARS2, IMPA1, MSH2, ACO1, SERPINB1, PPP1CC, GNA11, KRT18, ANXA4, PPP1R7, NPTN, ABCC4, PFDN5, MTHFD2, BRIX1, BPNT1, DHCR24, PSAP, SCARB2, ABCB1, SLC25A22, PIGS, PSMB2, MCM2, RPLP1, SNCG, RAD50, MCU, EIF3L, LYN, ABCC1, MAPK1, RPS3A, EEF1G, TFAM, PRDX3, ANAPC7, GSTK1, ATP5PD, APOO, ATP1A1, UBE2N, RSPRY1, EEF1B2, UBAP2L, HCCS, SOD1, HNRNPF, SAR1A, COX5A, SMC2, ANXA6, ME1, RPL19, TXNDC12, HSD17B10, WLS, TNPO1, SNRPA1, PRKDC, CCT7, TWF1, NUCKS1, ACOT7, SNRPD2, CHMP4B, SPTBN1, PGM1, MATR3, B2M, DSTN, DNAJC7, ACTN1, BTF3L4, ARPC1B, PSMD2, TGFBR1, PFN1, IPO7, AP2B1, CAPRIN1, HDGFL2, CLTC, AGK, CALM1, ADK, AGPS, SLC25A6, HADHA, USP5, RPS12, VDAC3, TPR, RPS15A, PPIB, SRSF1, LARP1, OGDH, TTN, PDIA6, ATP5IF1, NME2, ITGB5, KCNIP2, CAND1, ATP5MK, HMGN5, LIN7C, BCLAF1

Column: mmc3.xlsx-Table_II-Unnamed_2
Caption: Supplementary material
Genes (307): RPL35A, MME, VAMP7, TM9SF2, GNAI3, HNRNPK, LAMP1, RPL35, ASPDH, CCT6A, RAP1A, CALM1, HSPB1, BSG, GPRC5A, RRAS2, RPL18A, ACTB, NDUFAF2, P4HB, ALDOA, L1CAM, GNAS, CD55, SERBP1, EEF2, MCAM, RPL28, RPS6, MBOAT7, NACA, EEF1E1, SLC25A5, MUC13, ABCG2, RAP1B, RCN1, TFRC, CLTC, MELTF, PRKCSH, RPL11, RPS8, DSG2, RPN1, MYH9, CD59, RPS24, RTN4, DNASE1L1, RAB35, RPL7A, RPL31, HNRNPU, FYN, RPL24, CCT2, CD44, ACSL4, RPL5, MLEC, ATP6V1G1, SDCBP, AIFM1, SEC22B, VDAC1, RPL6, LYN, RPL9, RHOG, RPS5, GALNT2, SCARB1, BST2, PHGDH, SLC25A6, ATP6V1B2, GNA11, SLC25A3, ENO1, RPS19, RPL12, TCP1, VAMP8, XPO1, TMX1, CCT4, EBP, CD9, HSPD1, FAU, CDC42, ACSL3, RPL4, RPLP1, SSR1, GAS1, ATP5MK, YWHAE, ATP6V0D1, SLC30A1, ACTBL2, HSPA5, CCT8, RPLP2, CPS1, PHB1, TRAP1, RPL21, ATP6V1D, LDHB, ATP6V1E1, ATP5PB, HMOX2, RAB9A, SFXN1, RPL3, ZMPSTE24, RAB14, TMED10, GNB2, DLD, HSP90AB1, STOML2, RPL27A, FAM162A, ITGB1, SCARB2, NPM1, SERPINH1, STOM, PKM, CALR, SRPRB, RPS16, RPS25, LAMTOR1, DCD, NT5E, ATP6V1F, RPS18, PTMA, GAPDH, SOAT1, LRRC59, CCT7, RAN, SNAP23, PLIN3, SLC16A1, PODXL, PALM, ATP6AP1, KIDINS220, CD58, KTN1, RPL30, ICAM1, VDAC2, TCIRG1, WLS, LMAN1, RPL23A, RPL37A, ATP5PO, RPS4X, RPL38, KPNB1, RPL14, SLC1A5, ATP1B1, PPIA, TPD52L2, CAV1, MYL6, VCP, ACADVL, EEF1D, POR, ATP5PF, RPL7, RPL18, RPN2, PCNA, DSP, LETM1, SSR4, ACTG1, ERLIN2, ATP2A2, CCT3, PLAUR, RAB7A, ATP1A1, HACL1, RRAS, SEC61B, SEC61A1, LAMTOR5, GNAI1, CD109, TUFM, HNRNPD, ATP5F1B, DLST, RPL15, RPL32, COX4I1, LYPD3, MSLN, GPD2, MTCH2, PHB2, RPS12, RPL34, DHCR24, CKAP4, GNAI2, RAB1A, GNB1, YWHAZ, RARS1, RPSA, BAG2, EPRS1, CSE1L, JUP, BASP1, RPL10A, ERH, CYB5R3, ATP5F1C, CISD1, ATP1B3, SLC16A3, YES1, STEAP4, PRDX1, GNG12, ATP6V1H, HSP90AA1, SLC35F6, PABPC1, SLC7A5, RPS15A, TUBA1B, RAB5C, AHNAK, HADHA, VAPA, ATP6V0A2, RPL17, RPS23, ATP2B1, FOLR1, CANX, SLC3A2, ATP5PD, MYOF, RDH11, ALPI, HSPA8, RALA, FLOT1, RPS2, ATP6V1C1, RPS3, HSP90B1, BCAP31, ATP6V1A, RPL23, GNAO1, TM9SF4, HSPE1, FLOT2, GNB4, TMED9, GPRC5C, ATP6V0A1, TMEM43, LAMTOR2, PIP4P1, MGST1, CYB5B, RPL29, RPL13, YBX1, ERGIC1, RPS20, HSPA9, LGALS1, HSPA1B, ATL3, FASN, RP2, PDIA3, ATP5F1A, ENDOD1, DDOST, CPM, ERLIN1, HCCS, NUCLEOLIN, RPL8, TMED2, HLA-A, SLC38A2
